Paper: PMC11727131
Source: Rummagene, which extracts columns of genes from supplementary tables. Genes are given as human symbols even where the study used another organism, and not in the table's order.

Column: ADVS-12-2407236-s002.xlsx-2_Oxidized_proteome-Unnamed_2
Genes (655): QSER1, DARS2, TM9SF2, COX5B, VDAC1, CD2BP2, ATP5PF, TST, MAIP1, MIPEP, CAVIN1, ARL6IP1, NOP9, SLC2A1, MCAM, YLPM1, POLR3D, YIPF3, HNRNPD, PGRMC2, TEX10, SCARB1, BDH1, CEMIP2, A2M, DHRSX, PRPF31, NDUFB8, KDELR2, GLUD1, PRAF2, ATP5F1B, COX15, SCP2, PELP1, CLPP, TIMM23, CALU, PTCD3, RAP1B, CLPX, COPB1, MPC2, NDUFS8, PC, HMGCL, RFC1, PPP4R2, ATP2A2, GCSH, CPT2, THEM4, NT5DC2, MCCC1, ATPAF1, SFXN1, ALPL, PAM16, STX18, EPHX1, GOSR2, TOR3A, FH, NDUFS2, HSDL2, NDUFA9, DBT, PSEN1, BRD3, ECE1, MOGS, SGPL1, NDUFB7, SAMM50, ATP6V0A1, RAB8A, PMPCA, LRPPRC, OXA1L, IGF1R, MRPL44, GOT2, CANX, CDK5RAP3, INTS8, STAG1, PLSCR1, PDHX, APMAP, TMEM181, PI4K2A, POMGNT2, BPNT2, TAP1, PPM1G, AP1G1, ZC3H4, VMA21, SOAT1, EXOSC10, SUCLA2, RCC1L, SCD, IRF2BPL, RPS7, CMTM6, ARMC1, MTG1, ERLIN2, PDSS2, ELOA, MTHFD2, ZNF609, MCM3, P3H1, NCAPH2, FLOT1, ATAD3A, FASTKD1, FAM162A, RAB3D, RIOX2, PIGK, HSD17B10, B4GALT1, SNW1, CS, CNIH1, GCAT, JUNB, TSFM, NELFB, NPM3, IFITM3, RAP2C, SURF4, MT-ND4, NDUFAF4, SOD2, BCKDHB, RER1, DNAJC3, DLST, SYMPK, CLDN1, VAMP3, ACAD9, FAF2, MIMS1, KRT7, NOA1, NDUFB5, ACAA1, BORCS5, WRNIP1, RAP1A, UFL1, KGD4, COL12A1, RCN2, TFAM, ALDH18A1, MOSPD2, ETFB, NME3, FKBP8, NAGA, ERAP1, DSG2, ANXA1, GCDH, APOO, PTRH2, IMMT, CUX1, PLGRKT, NDUFAB1, RAB23, PRPF4, MRRF, SLC27A4, HNRNPU, COX11, SMC3, MTX2, SFXN3, ACADVL, NOMO2, OS9, PRC1, OPA1, SLC16A6, PRXL2A, SCO2, TMEM9, TMEM214, EMC1, TEFM, MCAT, ECHDC3, TACSTD2, PLPP6, TMEM33, NENF, NFU1, MYADM, REEP5, CA12, CCDC47, NCOA5, CPSF7, SLC25A1, CD63, COL4A2, OSBP, CLINT1, MTA1, CARS2, CYC1, TM9SF4, DLAT, MRPL45, HADHA, TXNRD2, MCM2, SIRT1, WDR3, STX16, NUCLEOLIN, SURF1, HCCS, RPL14, GALNT2, SLC12A6, SLC25A11, ALYREF, TFRC, PHF8, DPP7, FKBP11, HERPUD1, ARMCX2, APLP2, CTSA, MRPL48, SLC27A2, UQCRH, AAAS, STX2, PARP1, ACSL1, NDUFB10, COX6C, STAG2, CNTNAP1, H2BC14, RPL31, SEC63, YBX3, P4HA1, FECH, SNX6, NIP7, SSR4, RPS19, MRPL15, URB1, MICOS13, ALG1, MYDGF, MT-CO2, PRNP, ROR2, ABCB1, NUCB2, RUSF1, STX6, PHB2, THEM6, EPDR1, XRN2, RNF20, DEGS1, SUPV3L1, RAB11FIP1, EMD, CTNNB1, SMC1A, L2HGDH, GLS, VAMP7, ATP5PD, ARL1, MTCH1, ATP5MF, PNPLA4, SEC61A1, RAB35, NCAPG2, RPL36, ANO10, USE1, WASHC4, MRPL1, MTX1, MSMO1, ANKH, GRPEL1, NDUFS7, EMC2, PSAP, DDX51, CALR, XRCC6, PDHB, ECH1, C1QBP, SELENOS, PPP4R3A, EXOSC7, ERH, TMED9, GLG1, YIF1A, IFI30, ECHS1, DSN1, ANKLE2, AXL, SLC26A6, SNAP23, PTPMT1, NDUFA13, SLC25A6, NUCB1, GLYR1, ATP6AP1, MRPL54, PTGES2, EMC4, SEL1L, SLC4A1AP, XAB2, ETFA, ACAT1, ITGAV, ATP5PB, SCML2, MRPS5, NPTN, FASTKD5, RAB1B, MRM3, HIGD1A, ANXA3, GTF3C3, IRF2BP2, C3, SACM1L, RAP2A, MRPL38, SLC12A2, SNRPD3, IARS2, COX5A, IK, TRAP1, MPV17L2, SDHA, FAHD1, VTI1A, TMEM259, CLN5, RAP2B, SAMHD1, VDAC2, RAD21, RPP25, MTHFD1L, IKBKG, FASTKD4, ATP1B1, P3H4, PMPCB, POLG, TIMMDC1, CPD, SEZ6L2, TOMM40, ANXA7, HSPE1, UQCRC2, RAB1A, UQCRFS1, SLC9A6, ATP5MK, HSPD1, ALG2, RPL13, ATF7, NNT, COQ9, FKBP10, RBM14, PLBD2, SLC25A17, PPA2, SCPEP1, MCCC2, NIPSNAP1, HSPA9, DAG1, PDK4, RNF40, PSIP1, SCARB2, CPT1A, ALG5, NOP14, HIBADH, SRPRB, ATL3, HMOX1, STBD1, STOM, LAMB1, GBA1, MAD1L1, TIMM44, BCKDHA, BET1, CHMP6, CYP51A1, RAB6B, CDH2, VAMP8, CTNND1, SCFD1, NDUFB11, LMBRD2, RAB4B, COX4I1, SAR1A, PTGFRN, PARVA, AFG3L2, MIER1, RAB30, SNRPA, STT3B, STX8, VAPB, ILF3, ACOX1, TMEM205, HNRNPA1, LMF2, ATP5ME, ATP5PO, NOC3L, CLCC1, PXMP2, POGLUT3, BET1L, ABCB7, ERLIN1, MCFD2, SRSF11, LETM1, ABCD3, MRPS25, NR3C1, RPL18A, TMEM165, LNPEP, HM13, QSOX2, CEBPZ, HSD17B12, UQCC1, TMED4, NOP58, NDUFAF1, SMARCE1, CKAP4, GANAB, TMT1A, IVD, PANX1, COQ8B, KRT17, HSD17B4, RPRD2, BRD2, KNOP1, CPNE3, GNS, WBP11, DDX23, TOP2A, MAFF, SERPINI1, ATPAF2, SEC22B, MRPL10, API5, CDCA8, FLOT2, POLR3G, SLC3A2, SLC2A3, MRPL11, STX7, HSPA5, ANXA5, MPV17, ACBD5, APP, MRPS7, ITGB1, OXCT1, CHAMP1, PCYOX1, NIPSNAP2, RTN4, SF3B5, SEC11A, IMP3, RAB5C, MMAB, SLC25A3, HSF1, TOMM20, LARS2, ASPH, AGPAT2, PYCR2, ACP2, MCUR1, SSBP1, DLD, RMDN3, TMEM87A, MRPS27, MRPL22, FAM3C, SUCLG2, SPATS2L, RP2, GRSF1, MRPL12, SMCHD1, TRIM28, CALM1, LAPTM4A, GNG12, ZNHIT6, FAM177A1, RAB21, MDH2, RDH11, TOMM22, HSD17B11, FDXR, EIPR1, ERGIC2, SAR1B, AFF4, DECR2, RAB6A, ESYT1, WAC, FUNDC2, ME2, PNPT1, AIFM1, SLC25A24, ZWINT, GATB, XPNPEP3, ASAH1, ABCC1, UTP6, HLTF, SLC25A5, MRPL46, MCM5, ACSL3, VIM, HACL1, TMED10, SHMT2, AMACR, ACOT9, MRPS34, ECSIT, FADS1, MTX3, ALDH1B1, CLPTM1, MRPL9, ZC3HC1, YME1L1, AGA, TIMM10, BCKDK, RBM27, SLC35F6, SIGMAR1, MCM4, ORC2, ATP5F1A, PRKCSH, ALDH2, DHRS7B, LONP1, LRRC8A, PTRH1, ERP29, HADHB, ECI1, GSTK1, THRAP3, ATP1A1, NBN, RBM39, CD44, ARL6IP5, GLB1, STOML2, GPT2, ISOC2, GTPBP6, ABCB6, ANXA2, RAB27B, POLR1E, PDHA1, UBAC2, MFF, HNRNPL, TMED1, TMX4, ANXA11, HYOU1, INTS13, ATXN7L3, PHF6, NDUFB6, CLGN, HNRNPM, ABHD11, FAM20B, SPOUT1, PLRG1

Column: ADVS-12-2407236-s002.xlsx-3_SNARE_complex-Unnamed_2
Genes (15): STX16, VAMP3, VTI1A, STX7, BET1, STX18, STX6, GOSR2, BET1L, STX2, STX8, VAMP7, SNAP23, VAMP8, SEC22B

Column: ADVS-12-2407236-s002.xlsx-4_Lysosome_proteins-Unnamed_2
Genes (35): CTSA, SLC35F6, HM13, EPDR1, ANXA1, CPNE3, GBA1, VMA21, PSEN1, NAGA, C3, SCARB1, IFI30, LAPTM4A, CLN5, AP1G1, TMEM165, PLBD2, PSAP, CD63, ATP6V0A1, ASAH1, ANXA2, PCYOX1, IFITM3, AGA, TMEM9, ACP2, DPP7, GNS, STOM, SCARB2, B4GALT1, ANXA11, PTGES2

Column: ADVS-12-2407236-s002.xlsx-5_Ras-related_family-Unnamed_2
Genes (19): RAP2B, RAB8A, RAB23, RAB11FIP1, RAP1A, RAP1B, RAB35, RAB30, RAB1B, RAB3D, RAB5C, RAB4B, RAB6B, RAP2C, RAP2A, RAB1A, RAB27B, RAB21, RAB6A

Column: ADVS-12-2407236-s002.xlsx-7_Ir-OA_Mito_vs_B2_Lyso-Unnamed_1
Genes (810): KDELR2, HM13, MCUR1, HSD17B4, SMC1A, TOR1AIP2, MRPL54, TMEM263, ALDH2, SLC25A11, CLCC1, SLC26A6, SLC9A6, PPP4R2, SLC25A24, KGD4, RPS19, PTPMT1, SURF4, ISCU, SLC35F6, L3MBTL2, STT3B, C1QBP, VTI1A, NPTN, DNAJC3, CLDN1, NDUFS8, CPVL, SLC25A6, SFXN4, TMEM9, RTN4, SEZ6L2, MOSPD2, NDUFB5, DDX23, CALD1, TIMM23, TOMM22, NCAPG2, CKAP4, PELP1, UFL1, PC, IFITM3, RAB21, FKBP11, MRPS25, CD44, QSOX2, PTCD3, PTRH1, TST, MYDGF, UBAC2, SCFD1, OXA1L, POLR2E, SCIN, MRPL15, RTCA, LONP1, TMEM14C, AGPAT2, MRPL1, H2BC14, AIFM1, ACAT1, HNRNPA2B1, SEL1L, SSR4, GTF3C3, ASPH, STX16, AGPS, STAG1, CTCF, SPATS2L, MFF, SLC12A2, SNAP23, RAB30, WBP11, MCCC2, PDHB, PIGO, PXMP2, CALU, ERLIN1, ATP5MK, VDAC2, SERPINI1, THEM4, SEC63, TMEM205, NDUFS2, PDHX, GTPBP6, BDH1, HACL2, SFXN2, ELOA, IARS2, PSIP1, IRF2BP2, IGF1R, TEFM, MRPL22, LARS2, RER1, CDH2, TRAP1, POLG, POGLUT3, XPNPEP3, GNL3, RNF20, PDHA1, CYC1, SMN1, YME1L1, VAMP3, BCKDHA, PDPK1, MTDH, HSDL2, GHITM, MRPS5, CYP51A1, BET1L, MTHFD2, TACSTD2, KRT17, LTV1, NT5DC2, GRPEL1, STX8, SRSF11, FUNDC2, MCAT, NDUFA9, STOML2, TM9SF4, CA12, NAGA, NDUFB10, MTX2, PSEN1, LAMC1, P3H4, SCARB1, COX4I1, EMC1, ATPAF1, NDUFAB1, GCSH, TMTC3, ATL3, FAM3C, MT-CO2, CLPTM1, ATP5F1A, ATP5F1B, ACADVL, TFRC, MIMS1, HNRNPL, MICOS13, MROH2A, VAMP8, ECI1, ANXA6, DPP7, NIP7, ERAP1, SLC27A4, MPV17L2, GCAT, PRXL2A, TMEM87A, SLC16A1, CUX1, DHRS7B, GALNT2, NUBPL, CLPP, SDHA, ALG1, ABCD3, NIPSNAP2, AP1G1, GNG12, RAP1A, SSBP1, BCKDHB, PARN, PPM1G, SNRPA, PRPF31, CEMIP2, TTC13, WASHC4, SLC27A2, CCDC97, GFER, GOSR2, GLUD1, PDSS2, CMC4, FKBP10, ROR2, DARS2, HCCS, NDUFAF1, FLOT2, ZC3H4, FADS1, SLC25A10, ASAH1, LETM1, CEBPZ, CPT2, PHF6, GPT2, HSD17B12, CANX, ERGIC2, APOO, MRPL9, CCDC47, DDX21, FDXR, CD2BP2, ATL2, HSPA9, HNRNPM, BORCS5, RAP1B, MRPL12, ZNHIT6, ZC3HAV1, AFG3L2, RDH11, SLC25A36, SUMF1, COQ8B, B9D1, PAM16, CHAMP1, RAB3D, SKOR1, SIRT1, MED4, STX7, NUCB2, HADHA, UTP20, LMF2, ATP5ME, RAB1B, LNPEP, GLYR1, SACM1L, PRPS1, MXRA7, GSTK1, NDUFAF4, TMEM259, MCM2, GLT8D1, GOT2, ANXA1, ANKH, VIM, HSPE1, API5, MRPL38, RPRD2, RFC1, YBX3, HSPA5, RUSF1, ARL6IP1, MCFD2, RCN2, ATP5PO, PVR, SHMT2, NOA1, SUCLA2, NCAPH2, MTG1, NBN, COX15, STOM, RBBP5, COX11, LACTB2, FASTKD4, HNRNPA1, MAGT1, IRF2BPL, CPSF7, RP2, MIER1, RPL14, DBT, RAB27B, CAVIN1, TMEM214, SEC22B, LMBRD2, FRYL, ARMCX2, SEC11A, ATP2A2, SLC38A10, CNIH1, RPS7, NELFB, OPA1, VRK2, PRPF4, ECHS1, PISD, RAB11FIP1, CHMP6, ZMYM4, VAPB, TRIM28, IDE, MRPL48, DSN1, HDAC2, MIPEP, MRPL45, RAB5C, GPATCH8, AMACR, PANX1, SRRM1, NCLN, ARL8A, GLG1, PRNP, SUCLG2, P3H1, URB1, IVD, GTPBP10, AAAS, RAB35, EHMT2, DSG2, STX6, NF2, PHB2, A2M, ME2, CENPH, STBD1, RPL13, TAF4, ALDH7A1, COQ9, RAB8A, CALM1, ABCC1, ESYT1, HSF1, LYRM2, FANCD2, ISOC2, SLC2A3, RPL31, INTS13, ACP2, ORC2, PMPCA, ACOX1, LOC102724594, CTNNB1, ERH, COX5A, TMEM181, MRPL10, SLC26A2, POMGNT2, ATP5PB, PLBD2, POLR1E, NOP9, SCARB2, TMED1, MPC2, SOD2, MYADM, CTSA, DDX47, ATP5PD, PRAF2, ANXA11, MAFF, ATP6V0A1, ATP5MF, SAMM50, TMEM177, GEMIN2, HIGD1A, TFAM, ABHD11, PLPP6, NHP2, RAP2C, MTA1, CCDC127, GLS, MRPS34, XRN2, ATAD3A, ATP1B1, COL12A1, UBQLN2, RNF40, CNNM4, NOP14, TOMM40, DOCK8, SEC61A1, UQCRFS1, APLP2, RAP2B, SLC25A3, SYMPK, INTS8, PREPL, MT-CO1, ETFA, TRMT112, STAG2, C3, PARVA, MMUT, MRPL46, SMC3, GATB, CPNE3, FKBP8, POLR3D, DNTTIP1, LAPTM4A, STT3A, MCM5, VPS33A, ERLIN2, PPP4R3A, DLAT, ANXA2, NDUFA13, VDAC1, ECHDC3, TTN, DERL1, TIMM10, MRPS7, TEX10, ACSL3, TMED9, SCPEP1, EXOC1, CS, ZWINT, HSPD1, WRNIP1, ECE1, ALPL, PRC1, RAB6B, NDUFB11, DAG1, STX18, IK, ACSL1, ILF3, P4HA1, MTHFD1L, CD63, OS9, NNT, JUP, ANXA7, UQCRH, REEP5, JUNB, ARMC1, MRPL23, COPB1, HYOU1, MTCH1, VMA21, POLRMT, PTGFRN, BNIP1, TMEM33, FAM3A, CPT1A, DEGS1, SIGMAR1, UQCRC2, IMMT, MTX3, GNS, ERP29, PRKAR1A, PTGES2, SELENOS, HADHB, PPA2, SOAT1, FAF2, EXOSC7, MAIP1, SNRPC, FAM162A, CLINT1, TMED5, NR3C1, APMAP, OXR1, CLN5, NFU1, MDH2, TMED4, SNX30, APOE, TMEM165, RAB6A, HNRNPU, RPL36, DDX24, EPHX1, UTP6, PLSCR1, LRPPRC, FAM177A1, PDK4, NDUFB6, DHX30, GBA1, QSER1, FASTKD5, BRD3, RAD21, SLC25A1, SLC4A2, MSMO1, MCAM, PSAP, SNRPD3, NME3, YIPF3, RPP25, NIPSNAP1, MRPL14, BCKDK, ZC3HC1, CDC42EP1, SNW1, SLC1A5, PMPCB, TMEM115, AGA, RAB1A, MRRF, RBM14, ATF7, PCYOX1, SNX6, ZNF609, KRT14, MCM3, CNTNAP1, IKBKG, NUCLEOLIN, ANXA5, ATPAF2, ECH1, BET1, MT-ND1, EED, EXOSC10, TAP1, ZFR, REXO2, MOGS, MRPL11, SLC3A2, NDUFS7, OXCT1, EMC4, FH, DYNC1LI2, PI4K2A, ALDH18A1, PNPT1, CARS2, RAB4B, SAMHD1, WDR3, MTX1, DNAJC11, HNRNPR, SCML2, XAB2, PYCR2, RBM39, SFXN1, FLOT1, IMP3, EIPR1, RAB23, HSD17B7, SRPRA, ATP6AP1, ANXA3, SRPRB, NPM3, COL4A2, ITGB1, ALG2, KRT5, ZNF346, HMOX1, FAM20B, GON7, ALG5, SLC9A1, GCDH, AXL, RPL18A, PHF8, PGRMC2, AFF4, GLB1, IFI30, KRT7, HACL1, CLPX, GRSF1, RBM27, TIMMDC1, COX5B, ATXN7L3, CERS2, HLTF, ARL6IP5, SGPL1, THEM6, DDX51, THRAP3, ACAD9, SF3B5, ATP1A1, RBM48, EPDR1, ACOT9, SLC1A3, TIMM44, SFXN3, POLR3G, DLD, MAD1L1, PPP2R2A, CMTM6, PITRM1, ARID3B, NDUFB7, PLRG1, ACBD5, STX2, HNRNPA3, LAMB1, MRPS27, TM9SF2, ALYREF, NOC3L, SLC12A6, CAAP1, CALR, SURF1, RIOX2, DLST, VAMP7, NENF, WAC, POLR3F, HMGCL, NUCB1, EXOG, HIBADH, TRAPPC6B, SLC25A5, B4GALT1, SLC29A1, OSBP, MTARC2, ANO10, MT-ND4, GOLGA5, CDK5RAP3, GAA, ACAA1, EMC2, EMD, XRCC6, IKBIP, ARL1, SNX25, TXNRD2, ITGAV, DECR2, TPM3, MRPL44, TMED10, MMAB, CLGN, RCC1L, MRM3, HSD17B11, NDUFB8, TSFM, CTNND1, SLC16A6, SLC25A17, USE1, CPD, RMDN3, PHACTR4, ABCB1, COX6C, PARP1, ABCB6, PIGG, CTSL, PRKCSH, BCL2L13, TOMM70, ABCB7, SAR1A, FAR1, LRRC8A, TMT1A, BPNT2, ECSIT, KDM3A, RNF2, ATP5F1C, YLPM1, MCCC1, ALDH1B1, HNRNPD, TMX4, CDCA8, SORT1, MPV17, SMARCE1, SCP2, PTRH2, TOMM20, PIGK, FASTKD1, SPOUT1, NCOA5, PPIL4, YIF1A, MCM4, ATP5PF, SCO2, HSD17B10, SLC4A1AP, RAP2A, SCD, GANAB, RAB3B, ANKLE2, RSF1, RAVER2, SAR1B, SUPV3L1, FECH, MED25, PNPLA4, TOP2A, TOR3A, PLGRKT, RAVER1, NOMO2, L2HGDH, ELAC2, ETFB, NOP58, SLC2A1, BRD2, UQCC1, FAHD1, APP, TOP2B, KNOP1

Column: ADVS-12-2407236-s002.xlsx-7_Ir-OA_Mito_vs_B2_Lyso-Unnamed_11
Genes (95): RAB8A, TMEM165, STX6, COX15, TOMM70, RAP2A, RAB21, SCARB1, RAB30, PLBD2, RAB1B, ANXA11, STOM, LETM1, MT-ND4, STX16, NDUFA9, ANXA1, STX8, RAP1A, SLC25A6, B4GALT1, CD63, RAB1A, OXA1L, SLC25A10, CLN5, RAB27B, NAGA, ATP5PF, MT-CO1, ACP2, PCYOX1, CTSA, RAB11FIP1, SEC22B, GNS, PITRM1, RAB35, RAP1B, ASAH1, TMEM9, GBA1, VAMP3, STX18, HM13, CPNE3, TIMM44, SNAP23, VDAC3, C3, IFITM3, STX7, VAMP8, TOMM40, SLC25A24, IFI30, RAB5C, SCARB2, RAB4B, RAB6B, RAP2C, LAPTM4A, STX2, PSEN1, RAB3D, VDAC1, EPDR1, PTGES2, ATP5F1C, AFG3L2, ATP6V0A1, SLC25A3, VMA21, UQCC1, RAB23, AGA, VAMP7, GOSR2, BCL2L13, DNAJC11, BET1L, PSAP, ANXA2, BET1, SURF1, RAB6A, MT-ND1, DPP7, CYC1, RAP2B, AP1G1, VTI1A, SLC25A5, SLC35F6

Column: ADVS-12-2407236-s001.docx-1-Protein
Genes (5): SNAP23, STXBP1, STXBP3, SEC22B, RRM2
